Source: Rummagene, which extracts columns of genes from supplementary tables. Genes are given as human symbols even where the study used another organism, and not in the table's order.

Genes (661): BTN1A1, RFX6, PHTF2, CCDC90B, SETD6, UPF2, MKI67, NUP93, RFNG, TPTE, TNKS, CAPN9, FAM217A, SPATA13, KIF1C, OXER1, ACSL6, ZBTB24, MYO7B, TRIM29, LARGE1, LUC7L, TRAPPC12, DYNLT5, RIMOC1, C16orf54, FH, URB1, CYP11A1, SLC4A1, OR52B4, QPCTL, MYO7A, TMPRSS11A, NRDE2, CEP104, PDCD11, ZNF778, PRDX5, DPYD, CLEC16A, APC, SLX9, CPZ, PKD1L2, CASP4, NACAD, NBAS, VWA5B1, PEPD, SLC25A45, MON2, IFT52, CENPE, L3MBTL1, LRRK2, ENOSF1, TBL2, CCDC27, WNK2, FLNC, MFSD12, NCKAP1L, UBXN10, ITPRID2, DENND3, ANGPT4, ACSS1, KIF22, FBXO4, USP34, RNF169, NUP210, A3GALT2, SPEF2, SLC6A18, MKS1, PSG7, FANCL, UBR5, SSC5D, HOXB7, SIVA1, FAM131C, TTLL4, PACSIN2, TEP1, ATR, TAS2R41, DSG2, ACTR1B, FBXO28, LILRA1, SDK2, THAP7, CEP89, C1orf94, ATP2C2, PIGZ, TBX2, BTAF1, GJA9, UBE4B, PPT1, ABCA7, CDHR2, LRP6, JAML, CUX1, MOCOS, ZNF808, FANCM, SMOC1, OBSCN, AFP, TRIM11, DNHD1, HELZ2, CLCA2, GGA3, WDFY1, ESYT3, RBM19, CSMD1, MOV10, FCHO1, PCF11, PDHA2, MINAR1, TRIP6, CNTN5, OR2B3, TJP3, CHRNG, NUP205, PGLYRP4, WSB1, RAPGEF4, FLAD1, SPAST, CCDC14, KIFAP3, ARHGEF26, CDC14A, SPTBN4, CERS5, MAGEF1, ABCA13, GPX6, SNTA1, COL5A2, DLL3, SLC6A11, RSL1D1, UBE2L6, ZKSCAN7, DDO, HERC3, BMAL2, CBFA2T3, MECR, DRC7, GOLGB1, TMEM202, PLEKHG3, UBP1, HPS5, BCAM, NARF, MCF2L, ATP1A4, LMOD1, SEC24D, STOX1, ZNF335, MACF1, CPO, NEK9, MOGAT1, ARPC5L, ANKRD42, PRAME, OR6C68, CTCFL, HSPG2, ACSM2A, SEMA3C, FHL2, MUC6, TLR1, SLC38A10, SCAND3, ZSCAN10, DNAH5, PDIA5, MX1, OR52E2, PRDM10, PPP2R3A, ITGA7, OR5D13, RBM28, CACNA1H, LAMA1, UNC79, LRBA, GOLM2, COL22A1, GPAT2, PROB1, COL6A3, SLC25A41, MGAM, TPGS2, ZNF236, IGSF8, TRIM66, GGA1, SEMA4D, SPATS2L, DYSF, ESYT2, MRPS35, TTF2, GRIA1, RAB25, E4F1, RETREG1, MYADM, GLI3, CGNL1, DHX57, ENAM, MAST2, KDF1, SMO, PAFAH2, GCN1, NUP188, FBRSL1, SI, UBE2O, SULT2B1, FBXO17, NHLRC2, GPRC5D, MYO18A, POLR1E, MYO1F, PGAM2, DOCK10, UBA2, TRIOBP, NQO1, EVA1A, PI16, PHAF1, ZDHHC5, PPIL2, RAI1, GBGT1, PSAP, TREM2, TRAPPC11, RAD9A, IBSP, GOPC, RPL5, STARD9, RP1L1, LDLR, CRIM1, ZBBX, KIF1A, PIP4K2B, DNM3, SCN9A, STMN4, ZNF469, PRSS54, WRN, EID2B, TMEM94, KIF7, UGT2B15, ANKRD39, LGI2, MAD1L1, TDRD1, CNFN, CYP4B1, ABTB3, SLC28A2, ALDH8A1, LRRC71, DIAPH1, DEFB112, PSPH, PYGM, SPTBN5, PHAX, TSSK4, OPN4, BCAT2, PKHD1, AARS1, CA12, MUC2, TCERG1L, ABCA4, CDK5RAP3, DHX34, TUB, EGFLAM, DNAH12, SETD4, OR13A1, DECR1, ARPC3, HAUS3, PCNT, TSR3, LPIN2, PFAS, TAF6L, AGRN, BRCA2, CGAS, CCDC191, TNK1, TTLL5, APLNR, TIGD4, ADGRA3, CALCB, FMNL3, TDRD9, SUGCT, FLNB, HNRNPL, HUNK, SOSTDC1, UBN1, NEK1, PIGU, MUC16, ALLC, QRSL1, KRTAP2-1, ANAPC5, GPLD1, FBXW5, STAR, TTLL12, POLR3C, PAMR1, KCNK16, UTP20, PSME4, IGSF9, MAP3K12, PDZRN4, PLCE1, ODAM, PTPN22, HACL1, ADGRD1, TTN, LETM2, MICAL2, ITGB5, PPFIBP1, PROZ, CENPM, MYOF, HNRNPUL1, ARHGEF18, CYFIP1, SELENON, SLC5A2, GREB1, SLC2A4, DOCK8, C1R, NUPR2, AK3, SLC34A3, NDRG4, PACS2, POC1A, SPRY2, NID2, HK2, TNS1, PLXNA2, PIGT, SOX13, PGBD3, DNAH14, SORBS2, SORCS2, SPTAN1, CHAT, CLCN6, RNPS1, KIF15, ADAM19, PTPRU, FRYL, PHRF1, LAMB3, CD200, SLC7A2, PTPN7, ATP13A3, KRTAP21-2, WDFY4, PSG3, VPS13D, SLX4IP, MTMR12, AQR, ADAMTS4, ZNF34, FMN2, PDE3B, CNTLN, DNAH10, GUCY1A2, AIP, ART1, RBM12B, RIOK1, CCN1, NECAB1, BIRC6, PFKFB4, VWA8, KRT84, COL12A1, C1S, LEFTY1, ITPRID1, CEMIP, SCN2A, PPP4R1, PPARGC1B, CFAP251, SIMC1, PTCHD3, GLP2R, AAGAB, TPRA1, DCSTAMP, H1-6, SRBD1, VPS35L, PGAP2, PRC1, DENND2C, INPP5E, HTT, IL27, IPO7, PEBP1, TRAP1, CDHR5, PKD1L1, MYH3, SIN3A, NEB, FLG2, CYRIA, ANO4, PAN3, AFDN, NHERF2, TTLL11, SNX21, EML4, KSR1, MTOR, ITGA8, ITGA11, SBF1, LIM2, ZNF474, TMPRSS15, CAMTA2, DPH3, FHAD1, TDP1, SLC11A1, PIP4P1, NUDT16L1, NCAM2, SOAT2, METTL21C, FKBP5, NEBL, SNX9, PPOX, DNAH8, DSCAML1, TENM3, GTPBP1, USP45, LNX2, DAB2IP, LDHAL6A, TMEM108, ACO1, MYO1C, DPPA3, RSPH1, DBR1, MASP1, CACNA1S, COL14A1, DSG1, SLC3A2, ICAM3, APPL2, PCLO, PALB2, ABCA9, PLEKHG2, PTAFR, PDE4DIP, OTOGL, PIEZO1, ENDOD1, ITGA10, MKRN1, PRUNE2, YY1AP1, RYR3, AOX1, HELZ, SLC22A1, PCBD2, ADGRG6, IGDCC3, TSSK2, TMEM175, PLCB1, ATRAID, DPY19L2, ARGFX, ECHDC2, ATP10B, TRPM5, TMEM222, RNF212, NDUFAF2, MTUS1, ANKRD2, VNN2, NT5DC2, QRICH2, MAP3K5, ATP10A, XPNPEP3, TMBIM6, GEMIN4, USH2A, DNAAF9, SSH3, PNPLA8, ADAMTS20, ACTN3, RBFOX1, ENTPD2, CCT3, GPRC5A, CD151, FILIP1, LIN37, PTPRC, STARD13, PIK3R4, AASS, MAL, ATP8B4, ARHGAP23, SYT15, ZNF675, WDCP, HINFP, KLLN, PCTP, PDGFRL, KLF4, ARHGEF4, IMMT, FRS3, MYOC, UMODL1, PRKD2, TMEM244, SRGAP1, GUCA2A, TRPM2, PRRT2, ST18, CYP3A43, MYH11, ARMH4, CYP19A1, GCFC2, PLA2G4F, HLTF, ADGRL2, GSE1, TRAPPC9, CDC42BPG, EPG5, SPATA25, HOXC13, MKKS, SUCLG1, CTNNBIP1, MYO1A, KLF1, DHX58, ANTXR2, LRGUK, ARSK, S100A10, SREBF2, SALL3, ANKRD54, OR6C1, CA7, ZSWIM4, CUBN, TUBGCP5, CLCN1, KLHL24, FAM111B, QRFPR, TOM1L2, RHOBTB1, ESRP1, CLCC1, GRIK1, P2RX5, MITF, LAMA2, ZNF300, TBC1D31, NFASC, FAM20A, PPEF2, FAT3, NPHP1, THAP4, DELE1, PKP2, ATG14, DNPEP
Column: Table_1.XLSX-Supplemental_Table_2-Unnamed_5
Caption: in at least one proband (Supplementary Figure 1). The larger families (Family 5 and **9**)  Variants which exhibit evidence of segregation with CVM (LOD ≥ 1.5) and phenotypes associated  Click here for additional data file

Genes (6): PKD1L2, PSPH, OXER1, LARGE1, TPTE, RSPH1
Column: Table_1.XLSX-Supplemental_Table_3-Unnamed_2

Genes (27): FLNC, ABCA13, ZNF808, CEP89, PDCD11, QPCTL, RSPH1, USH2A, PKD1L2, HSPG2, LARGE1, SDK2, NEB, TPTE, SPTBN5, MASP1, MACF1, OXER1, MYO1F, KIF1C, VWA5B1, ABCA7, PSPH, PIEZO1, MUC2, HELZ2, SULT2B1
Column: Table_1.XLSX-Supplemental_Table_4-Supplemental_Table_4_Genes_harboring_RVIS_present_in_more_than_one_family

Genes (28): NUDT16L1, GTPBP1, ZNF808, WRN, DNAAF9, CCDC14, ADGRG6, ATP2C2, SLC6A18, DLL3, C16orf54, TIGD4, SLX4IP, CEP89, PAMR1, PTCHD3, VNN2, AK3, UBXN10, ACSM2A, USP45, CASP4, PTPN7, ARSK, THAP4, GCN1, PSG3, KRTAP21-2
Column: Table_1.XLSX-Supplemental_Table_5-Unnamed_5

Genes (5): SUGCT, LDLR, PPOX, CA12, CYP11A1
Column: Table_1.XLSX-Supplmental_Table_6-Unnamed_5

Genes (9): SORCS2, PIGZ, LRBA, ATP2C2, CD151, OPN4, LRGUK, TPTE, ZNF778
Column: Table_1.XLSX-Supplemental_Table_7-Unnamed_5

Genes (65): NOC3L, SLPI, ARAP1, TUBB3, RPS6KB1, CTTN, ATP2C2, IL6ST, SORCS2, GSTP1, PCLO, SH3TC1, C6orf132, DNAAF1, VMP1, LIPA, DDX60L, GC, TTLL9, TBC1D9, OR2A2, TCTN3, ANTXR2, COG5, TMPRSS11E, GABRA4, PIEZO1, LMLN, SV2B, ANXA3, R3HCC1, FREM3, SYNDIG1, SLC43A3, HBP1, EVC2, CHRNA9, FGA, CALCR, DNAH10, PLCE1, MACROD2, DHX35, TLR6, TAF1C, AKAP13, ZBTB35, EXOC2, AFF1, OR2A12, JPH3, MROH8, SELENOP, SPG7, TIGD2, MS4A5, FAM114A1, SLC7A13, MGAT5B, TCF25, C5orf34, SNX18, ZDHHC5, YTHDC1, MTCL2
Column: Table_1.XLSX-Supplemental_Table_8-Unnamed_7

Genes (5): SORCS2, MS4A5, CTTN, GSTP1, PCLO
Column: Table_1.XLSX-Supplemental_Table_9-Unnamed_7

Paper: PMC6336695
